Gene lists read by software from the paper's tables and supplementary files (Rummagene). Names were converted to human gene symbols, whatever the organism studied; row order is not kept.

Genes (23): PLEKHG1, TNKS, PKN2, MN1, COL4A2, HAAO, KLHL24, XKR6, SALL1, CALCRL, DEGS2, RASL12, CCDC88C, ECHDC3, NMT1, KCNK2, NID2, VCAN, EFEMP1, SH3PXD2A, C16orf95, PRAG1, TRIM65
Column: 41467_2020_19111_MOESM13_ESM.xlsx-Suppl_Data-10-Unnamed_1; 41467_2020_19111_MOESM12_ESM.xlsx-Suppl_Data-9-Unnamed_1
Caption: when stratifying on quartiles of genetically predicted SBP and DBP levels (Methods, Supplementary Data 8-**10**)  Supplementary Data 10

Genes (34): TRPV4, FGD6, OR2K2, KCNK2, EPHA6, DCC, CACNB2, FCHO2, ZNF385D, SETBP1, APOE, FANK1, FOXF2, HTRA1, MAP3K1, SULT1B1, ZSWIM6, VTA1, PKN2, GGT5, TARBP1, PNPT1, KCNJ2, EPN2, XKR6, MICB, LPAR1, TBX18, FOXL1, AP5B1, RIBC2, TMEM212, MCL1, RIT1
Column: 41467_2020_19111_MOESM14_ESM.xlsx-Suppl_Data-11-Unnamed_2
Caption: locus (COL4A2) and one suggestive locus (HTRA1, P < 5 × 10−6, Supplementary Data **11**)  Supplementary Data 11

Genes (16): COL4A2, TRIM65, SH3PXD2A, PKN2, XKR6, PLEKHG1, DEGS2, RASL12, CALCRL, CCDC88C, HAAO, PRAG1, EFEMP1, KLHL24, TNKS, NMT1
Column: 41467_2020_19111_MOESM16_ESM.xlsx-Suppl_Data-13-Unnamed_1
Caption: each, cardioembolic stroke, deep intracerebral hemorrhage, and Alzheimer-type dementia (one locus each) (Supplementary Data **13**)  Supplementary Data 13

Genes (14): SH3PXD2A, VCAN, C16orf95, DCAKD, COL4A2, PLEKHG1, EFEMP1, HAAO, CCDC88C, NBEAL1, TRIM65, SALL1, KLHL24, CALCRL
Column: 41467_2020_19111_MOESM9_ESM.xlsx-Suppl_Data-6-Unnamed_2
Caption: × 10−8, Supplementary Data 4, with P = 5.45 × 10−8 for lead SNP rs72**6**  Supplementary Data 6

Genes (22): SH3PXD2A, EPN2, TRIM47, FOXP1, ADAMTS8, CDYL2, CARMIL1, ZNF385D, TBX3, NOS3, RBL2, EFEMP1, APOE, GOLPH3L, COL4A2, FOXF2, RIBC2, PLXDC2, HTRA1, CALCRL, PKN2, CARF
Column: 41467_2020_19111_MOESM18_ESM.xlsx-Suppl_Data-15-Unnamed_5
Caption: and between WMH volume and stroke, especially ischemic and small vessel stroke (Supplementary Data **15**)  Supplementary Data 15

Genes (67): KANSL1, CARF, MAPT, YY1AP1, MANBAL, GJC1, MFHAS1, MSRA, KLHL24, NTN1, STN1, CRHR1, GFAP, EXOC7, MTA3, SLC47A1, EFEMP1, WBP2, TRIM65, CCDC88C, NEURL1, HCN3, DCST2, ARHGAP27, TESK2, DEGS2, GALK1, DCAKD, CABIN1, FN3KRP, FBF1, ARL4D, ITGB4, TEN1, LPAR1, GON4L, RPL27, CALCRL, IDNK, MLH3, TRIM47, FYN, ADAMTSL4, EPN2, CNNM2, PSME3, ERI1, FGD6, NOTCH4, HVCN1, RASL12, EEF1AKMT2, SLK, STAT5B, QRICH2, MAP6D1, TUBG2, THEM4, AKTIP, SYT11, NBEAL1, NT5C3B, NMT1, WASF3, THBS3, METAP1, ICA1L
Column: 41467_2020_19111_MOESM24_ESM.xlsx-Suppl_Data-21-Unnamed_2
Caption: associations with WMH, conditionally significant on the predicted expression of a TWAS-associated gene, including **21**  Supplementary Data 21

Genes (16): HAAO, COL4A2, SALL1, CCDC88C, VCAN, CALCRL, SH3PXD2A, PLEKHG1, NBEAL1, EFEMP1, DEGS2, C16orf95, DCAKD, PRAG1, KLHL24, TRIM65
Column: 41467_2020_19111_MOESM8_ESM.xlsx-Suppl_Data-5-Unnamed_2
Caption: independent loci harbored common variants associated with WMH volume at genome-wide significance (P < **5**)  Supplementary Data 5

Genes (21): SH3PXD2A, PKN2, CARF, CCDC88C, KLHL24, RASL12, TRIM65, PRAG1, MN1, XKR6, TNKS, SALL1, CALCRL, NMT1, C16orf95, VCAN, EFEMP1, HAAO, PLEKHG1, DEGS2, COL4A2
Column: 41467_2020_19111_MOESM11_ESM.xlsx-Suppl_Data-8-Unnamed_2
Caption: association with WMH volume in at least one of the aforementioned analyses, of which 1**8**  Supplementary Data 8

Genes (45): EVPL, PLEKHG1, ICA1L, EFEMP1, CCDC88C, TRIM47, PSD3, WDR12, UNK, NEURL1, APOE, TFPI, XKR6, CALCRL, VCAN, WBP2, KBTBD13, GALK1, FBF1, MSRA, CARF, DCAKD, ACBD4, ERI1, C16orf95, PRAG1, ACOX1, H3-3B, KLHL24, UNC13D, BLK, HEXIM2, NMT1, PPP4R3A, SH3PXD2A, NBEAL1, TRIM65, KIF18B, STN1, FANK1, GJC1, RASL12, MRPL38, PLCD3, ZNF474
Column: 41467_2020_19111_MOESM15_ESM.xlsx-Suppl_Data-12-Supplementary_Data_12_Loci_reaching_gene-based_significance_P-value_2_77E-06_from_the_MAGMA_analysis
Caption: of which 13 were outside GWAS loci, including the APOE gene (Methods, Supplementary Data **12**)  Supplementary Data 12

Genes (19): EFEMP1, SALL1, CALCRL, MN1, CCDC88C, PKN2, PRAG1, C16orf95, TNKS, XKR6, VCAN, SH3PXD2A, COL4A2, TRIM65, HAAO, RASL12, DEGS2, KLHL24, PLEKHG1
Column: 41467_2020_Article_19111.nxml--Unnamed_2
Caption: matter microstructure in 1738 young healthy adults participating in the i-Share cohort (mean age **2**)  Association trend of WMH risk loci with white matter microstructures in young adultsPSH3PXD2ANMT1KLHL24VCAN

Genes (5): KLHL24, SH3PXD2A, NMT1, OCA2, VCAN
Column: 41467_2020_Article_19111.nxml--Nearest_gene

Genes (20): COL4A2, C16orf95, XKR6, NMT1, SALL1, PRAG1, TRIM65, CALCRL, HAAO, DEGS2, CCDC88C, RASL12, TNKS, PKN2, KLHL24, EFEMP1, SH3PXD2A, PLEKHG1, MN1, VCAN
Column: 41467_2020_19111_MOESM7_ESM.xlsx-Suppl_Data-4-Unnamed_1
Caption: 2, lead SNPs for each independent locus were confirmed by both LD clumping and GCTA-COJO2**4**  Supplementary Data 4

Paper: PMC7722866
